Source: Rummagene, which extracts columns of genes from supplementary tables. Genes are given as human symbols even where the study used another organism, and not in the table's order.

Genes (199): KCNK15, INO80C, NLRC3, ARHGAP28, FAM171A2, NSF, KLHL22, MRTFB, BOLA2, SART3, AP1B1, UCHL3, SLC25A41, LIN52, RAB35, OPA3, BRMS1L, PNMA3, AMN, MPND, STOML1, VAC14, GLS2, BRSK1, NOP56, GSG1L, TERF2, CACNA1H, POLR1G, SNRPN, PSMD12, CLDN6, ZNF57, WDR24, SULT4A1, ADORA2A, HSD11B2, ZBTB7A, ZNF597, MAGEH1, VPS39, CITED1, FBXO31, ZCCHC12, TAC3, YIPF2, KDM2B, XRCC1, NOL4, CDKN1B, ARSL, WBP11, TRIM9, UPK2, FBXO22, TRIB3, ZNF839, AZU1, RAB37, GRIN2A, GRIN2B, ASPHD2, RASL10A, SCRT2, SLC27A2, CDIP1, SCAF1, CBLN2, MDGA2, SKA3, CALR, SIPA1L3, TRAPPC6B, VMA12, TM6SF2, WIZ, MAPK6, SLC24A3, LMTK3, RUSF1, DISP2, IER2, EPS15L1, HS6ST2, TOP1, BAG5, DRICH1, ZNF287, YWHAH, FMNL1, PSMD7, CTIF, ZNF626, C19orf12, MAP2K4, MAPK3, MC4R, PEG3, KRT86, YBX2, KLK5, RASGRP1, PDXDC1, ZNF682, C1GALT1C1, TBC1D16, ZNF554, ZNF668, PPP1R37, SPPL3, NKPD1, PABIR2, ZCCHC18, FKRP, RAB9B, RDH13, PMM2, TMEM121B, SLC16A8, CACNA1A, HAS1, MESP2, CORO7, DKC1, RNF215, PNPLA5, SULF2, ZNF570, SEZ6, CASKIN1, DIAPH2, FHOD3, ENTPD6, JPH4, ATP6V0A1, DPY19L2, FKBP1A, USP25, BCL7A, EPB41L3, PARP6, CAMKK2, MCAT, RNASEH2B, RITA1, NUDT11, ZSCAN1, SARM1, ZNF574, BTBD6, F7, GTSE1, UNC79, RSL1D1, DYM, DACT3, TPM1, SPRED3, TEF, ZSCAN18, STRN4, HCN2, NDUFAF5, KLHL34, KAT7, FRMPD3, GABRB3, PIM2, C20orf203, GPR173, PCDH19, ZNF45, PMEPA1, MAZ, AQP11, DBNDD1, LRP3, PSMD3, RORA, ACACA, ALOX15, ASPDH, SNAP29, CDK8, CBLN1, MEAK7, ZNF584, SUGT1, SLC39A9, TAFA5, RALBP1, RNMT, KCNQ2, TMEM143, C17orf100, FIGNL2, NEURL4, G6PD, FBXO33
Column: elife-70779-fig8-data2.xlsx-Raw_enrichment_results-Unnamed_1106
Caption: of the adjusted p-value of each term. See also Figure 8—source data 1 and **Figure 8—source data 2**  Enrichment results of the genes in the consensus module (colored ‘turquoise’)

Genes (202): GSPT1, BAIAP2L2, ZNF66, ZSWIM4, TTLL12, P2RX6, NETO1, USP51, DYM, CELF4, PPP1R13B, YJEFN3, ZNRF1, TRAF3, PCDH19, FOSB, GLTPD2, ITGA3, ESCO1, H4C16, CCNE1, FGF9, INO80C, OTUD5, BCL2L10, RRN3, EXOSC6, EPS8L1, PTPRA, ZNF77, HNRNPL, TLN2, RNF152, RADX, PABPC1L2B, NPIPB12, FADS6, SBK1, KNSTRN, NRG4, DOC2B, FSIP1, IRGQ, MPP1, ZNF329, SGSH, STRN4, ATP6V0D1, CARMIL3, SLC2A11, SLC37A4, CORO1C, ZNF540, IL11, MGRN1, CSNK2A1, RAB22A, TUBA8, CDIP1, PNPLA5, SMPX, SNURF, NEURL4, FKRP, LRRC4B, UBE2I, B3GNT4, CA12, PTPRT, KRT81, PALM3, TSPYL2, DMWD, MEIOC, VSIG10L, ZCCHC18, USP10, PGP, FAM234B, TXNDC16, MTCL1, DESI1, OTUB2, MED16, ARHGAP44, LBHD2, LTBP2, PLBD2, LRFN5, GDPGP1, GSPT2, SARM1, SYNGR4, PYGB, HEATR3, CALB2, NEFH, IKBKG, CCNDBP1, INTS6, RAD23A, PNMA6A, ZNF749, ZNF213, TSC22D3, ZNF132, KRABD5, MOV10L1, SLC25A23, EEF1A2, GPI, UNC119, BLOC1S3, PTGES3, PRSS36, CELF6, TUBG2, GIT1, ZNF675, MSL1, STS, QPCTL, CNMD, TNK1, SMIM10L2B, NAB2, SSTR1, CYP1A1, TLE6, ADPRHL1, SULT2B1, RHOF, SLC39A6, EPS15L1, PTPRM, WASF3, SGSM1, INSM1, JPH3, RFPL2, FGF22, GPC3, KCTD14, XIAP, WNT3, MN1, FBXO33, ZNF222, SLX4, NKPD1, C12orf43, PGRMC1, PARN, TMEM38A, PNPLA3, SEC14L4, DEDD2, GABRA5, CRIP2, GABPB1, RNF34, CERK, FLRT3, ANKRD24, CCDC144A, CHODL, KCNB1, TIMM29, SEMA6B, ASGR1, CRHR1, KICS2, ARSG, GATC, TADA2A, HAPSTR1, ZNF610, DNAAF2, ATF7IP2, LMO7, AP1B1, ACVR1B, PRRT2, DBP, IFT38, NECAB3, SIRPB1, ZNF48, PLEKHD1, DPF1, RSPO4, RERG, TRMT2B, NAPG, LIPG, ZSCAN18, NPAS1, FBXL16, RIMS4, PRMT1, SHROOM2, PI4KA
Column: elife-70779-fig8-data2.xlsx-Raw_enrichment_results-Unnamed_1107
Caption: of the adjusted p-value of each term. See also Figure 8—source data 1 and **Figure 8—source data 2**  Enrichment results of the genes in the consensus module (colored ‘turquoise’)

Genes (197): ZNF681, R3HDM4, ATP7B, NKRF, PDCD2L, CFAP119, XKR7, KLHDC4, ZNF774, TNFRSF11A, BABAM1, AREL1, SEZ6L, ZNF544, ZNF267, TLE6, GSG1, CABP1, TMEM191B, SIRPA, EIF5, PNPLA3, ZNF223, GNB5, CPT1C, PALM, RPGRIP1L, PTPRO, PITPNB, YBX2, TMEM184B, TMEM191C, SLC35E1, RPRML, NACC1, ZNF772, PRKACA, NAPB, TMEM266, ANKRD29, SPIN3, MAZ, GABRB3, ZNF430, PANX2, ACSL4, SLC39A6, RAPGEFL1, ZNF649, BBC3, DBP, DMWD, MAP1LC3A, GNAS, SEC23B, TBC1D8B, THOC5, SRXN1, DUSP14, AMN, KCTD2, MYO5B, SHD, ZNF324B, SPRING1, TLE5, DCAF11, RTN2, ZSCAN29, DCAF12L2, KRT8, SREBF2, CLCN4, HPRT1, HERC1, PPP1R12C, GPR176, SHISA9, ZNF263, PCDH8, H2AJ, CILP2, IQSEC2, KLK7, RNPS1, ERVK3-1, APP, VPS33A, PTGIS, STMN3, TDRD9, KCND1, GRIN2A, FLCN, TOM1, HYOU1, LRFN5, SLX4, MGRN1, AVP, SEC23A, CABIN1, ALG12, SLC35E4, CTCF, ARHGAP35, ADAM11, MYCBP2, PHLPP2, ZFP1, SPINT2, BAHD1, MYPOP, DCUN1D2, AARS1, KCNJ14, CRB3, GNG13, ANKRD27, SPPL2C, LMAN1L, TPM1, FANCM, BCL7A, GLYR1, MAGED1, COG1, BECN1, SVOP, GPR12, CCDC177, SULT1A2, KIAA0513, SERPIND1, CORO6, NEFH, BRCC3, PABPC1L2A, BMERB1, PTGR3, RAB12, MOCOS, MPPED1, TEDC1, SRSF6, TIPE1, ZNF528, FUT1, ERCC2, TEKT5, MPPE1, RPH3AL, BAIAP3, ARIH1, MSL3, DKC1, DMXL2, RTL6, TRAP1, UBE2S, NLGN2, NXPH4, TRMT2B, CDIPT, SMIM10L2A, TAMALIN, FKRP, KDM2B, ARMCX3, TMEM74B, PDXDC1, MINK1, BLOC1S3, PIGS, PTCHD1, XPOT, PRPS1, CAMKK2, CPAP, RINL, SPC24, KLHDC2, PRIM1, YWHAB, THRSP, GPR137C, PDK2, TRIM72, ELAC2, ARK2N, GABRG3, PALM3, DDX24, VAPA, SLC26A11, ZNF526, ATP2B3
Column: elife-70779-fig8-data2.xlsx-Raw_enrichment_results-Unnamed_1108
Caption: of the adjusted p-value of each term. See also Figure 8—source data 1 and **Figure 8—source data 2**  Enrichment results of the genes in the consensus module (colored ‘turquoise’)

Genes (201): ZNF530, UNC119B, TBC1D3L, SCEL, TULP2, ALG11, SIPA1L3, ABHD8, ZDHHC15, CA11, WIPF2, R3HDM2, UBE3B, GNPNAT1, ARHGAP35, LMTK3, ABCC1, NUP50, CPLX3, NOVA2, CATSPERG, GGT7, ZNF584, TVP23A, SMARCA1, DENND6B, OSBP2, KCNJ4, KRT18, EDN3, WBP11, SEPTIN6, RNF34, ENTREP2, TDRD12, ABCA3, PTGES3L, ZNF682, OPA3, GAS6, GSE1, B4GALT5, FGF13, MED9, COX10, TRMT61A, ENDOV, LYSMD2, HCCS, MBD2, UNKL, PYDC1, ALG8, IER2, EFCAB5, SCRT2, FAAP24, ALDOC, SPIN2B, ADGRL1, LRRC37A, FHOD3, ACYP1, CCDC32, OLFM4, SPINT2, ST3GAL2, KPNB1, SYT5, USP12, DENR, UNC119, EIF2AK4, VPS35, SNAP29, SEZ6L2, NR4A1, RTL6, VSTM2B, NPAS1, LIAT1, RRN3, SAFB, TRAP1, PABIR2, TMEM35A, GALR1, GLYR1, PEAK1, EXOC3L2, TLE5, FBXL19, MAPK8IP2, DNAJC5, CIC, LBHD2, TUBGCP4, ZNF285, TOMM34, TMX3, TIGD7, SAMD14, PDK3, GRIN2B, MAGED4B, RNFT2, MYPOP, ASPG, TUBB4A, ATP8A2, FBXO27, PLPPR3, ZNF181, VPS11, SLC24A3, SDR9C7, MTCL1, DGCR6, FRMPD3, KREMEN1, ZFY, SKA1, TRAPPC6B, POLR1G, GNS, ADAT1, IPO4, SULT4A1, PNCK, ZNF821, NAGPA, C17orf107, SMIM45, FRMPD4, EFTUD2, PRRT2, ZNF468, SLC35G6, PLEKHA5, GABRA5, MYO5A, NIPSNAP1, HERC1, POLR2A, YPEL1, SNPH, AP2A1, NAPG, TRPC5, HEMK2, ARK2C, NEURL4, VCPKMT, TFE3, ASPHD2, L3MBTL1, ZNF229, FOXRED2, MDGA2, GNA11, CCDC106, CELF4, KLK10, NIPA2, KISS1R, ATF7IP2, ARMCX2, ZNF324, ZNF714, FTO, VPS33A, PPP4R4, SYNDIG1, RNMT, RHOF, WNK3, UBOX5, ZNF615, MED26, UBE2I, BOLA2, RAB3D, PDYN, CSNK1G1, RAB39B, CTU2, MRTFB, CARMIL2, UNC45A, FSD1, ARMC7, RAB37, TSC22D3, TTC39C, HCN4, UPB1, PRKACA, ADCY9, MEIS3, SLC8A3, TM9SF4
Column: elife-70779-fig8-data2.xlsx-Raw_enrichment_results-Unnamed_1109
Caption: of the adjusted p-value of each term. See also Figure 8—source data 1 and **Figure 8—source data 2**  Enrichment results of the genes in the consensus module (colored ‘turquoise’)

Genes (202): ZXDB, AZU1, CHMP1B, GNA11, DNAAF2, HNRNPL, HRK, TGM1, NSMCE3, TCEA2, BMERB1, PAFAH1B3, GABRG3, PPP1R9B, LRRC37A2, RNF113A, TEDC2, SPPL3, WDR7, SIRPA, NOMO3, CLCN7, HPS4, CSNK1G1, SBF1, RAI1, TMOD2, PARN, CLEC16A, RSPO4, PNPLA3, ZNF843, ZNF626, TBKBP1, TIMM8A, GPATCH1, PIF1, ZNF493, SLC1A6, PVALB, NRSN2, PPP6R1, LRFN1, TOMM40, SPATA2, KLHL13, QPCTL, SLC7A4, TMEM38A, CHAMP1, IGFL4, KCTD13, ZNF132, TCF20, ADAM21, ADCY9, FBXO33, SULT1A4, PCDH20, HS3ST3B1, USP35, ZNF180, CD226, CKAP2, TMLHE, FAAP24, ZNF324B, ESCO1, TNK1, CAMTA2, ULK3, NF2, CORO7, NAPG, NAA20, CDIPT, LDOC1, ARMCX5, ZNF845, KCNG2, DISP2, SULT2B1, MPND, PAK3, PRPS1, TMEM179, C19orf12, CDKL1, MAGED2, CCT8, FOSB, KIF3B, GGN, KRT86, RCCD1, VPS53, ECSIT, H4C16, PPP5C, KRT17, SENP3, DGCR2, RUNDC1, KCNC3, STX1B, POLR2E, NPAS1, ZFP28, MYZAP, KDM2B, MARK4, SLC6A4, SGSM1, CDT1, FAM222B, PPP2R1A, RPUSD2, HSD11B1L, CMAS, PRPS2, CABYR, BBC3, ESRRB, SLC8A2, FRMPD4, BMP4, VAT1L, C16orf95, C19orf73, CLEC4G, ENTPD6, TAB3, RTL8B, CELF4, ST8SIA5, ADGRL1, POLR2A, BAIAP3, RIT2, BAG5, LHB, NUP50, IL34, FXYD7, DPF1, INHBC, ZNF134, GIT2, CES5A, SIRAL2, DENR, ACBD4, FAM156A, NPTN, DDA1, LINGO1, ORC6, OBI1, LSM14B, TAC3, RASL11A, NPTXR, TOX2, JPT1, RERG, SHANK3, WFDC2, SPRYD3, PARD6A, IGLON5, TUBGCP5, TBC1D30, TP53BP1, ALG1, NPTX1, ZNF174, DRG1, GSS, TEKT5, BCL7A, DCC, ZSWIM4, NOP56, AP1B1, OCRL, FASTKD5, DPAGT1, EIF5, CELF5, PSMD7, CCDC120, CCDC62, NAGPA, CABP7, PDZD4, PIGS, FADS6, MAPK1, RPS6KA6, RNF6, GPR179, TUNAR
Column: elife-70779-fig8-data2.xlsx-Raw_enrichment_results-Unnamed_1110
Caption: of the adjusted p-value of each term. See also Figure 8—source data 1 and **Figure 8—source data 2**  Enrichment results of the genes in the consensus module (colored ‘turquoise’)

Genes (198): ABAT, LRFN5, NAB2, RMC1, ST8SIA3, LOC102724594, TBC1D24, ZFP3, GCHFR, FZR1, SOCS7, CRNKL1, TMC2, CDKN3, NIN, ALDH1A2, GLA, SAMM50, MBD2, BBC3, SLC1A6, SYT4, SPINT2, PPP1R13B, DMWD, CEP170B, TRMT61A, ACR, MEIS3, LONP1, CBX6, ZNF521, MFSD12, RPTOR, SS18L1, NF1, CDYL2, GNAZ, ZNF430, FAM219B, HEXIM1, DNAJA3, RTTN, ATP2A2, ADNP, C14orf132, GRIK1, ARL17A, TVP23A, ZNF711, LEO1, UQCC1, L1CAM, MED16, MAPK8IP2, NPIPA7, ZNF668, LIN7B, GNAO1, HDIP1, ERCC2, FAM222B, PRPS2, ZNF551, SEZ6L, XYLT2, C20orf203, ABCB9, FXR2, RHOF, AVP, SSTR3, AFF2, C2CD2L, ZNF610, KRT81, PTPRO, FGD1, DHPS, PEG3, KNSTRN, IDH3A, UPK1A, PNMA8B, GPRASP1, SLC66A2, FBXO27, TAFA5, TSC22D3, ZNF286A, FLOT2, NDFIP2, TMEM191C, MED6, MPPE1, MN1, TTC5, ST8SIA1, CBARP, SEZ6L2, ZNF597, HAP1, MRPL10, NARS2, FLT3, CD276, ACOT8, PRR36, KLHL1, XKR7, IGFBP6, TIMM50, CTIF, SIRAL2, RYR1, WDR45, AKAP8, LZTS3, INHBE, PVR, APBA2, TMEM74B, GNAL, SMARCA1, CA11, CAMKK2, PGRMC1, VAT1, GGA3, CHRNA7, UNKL, TRO, VAC14, PPP2R1A, OPA3, GEMIN7, ALG1, NOMO1, RABGGTA, PNMA8C, SENP3, ZNF778, SMIM10L2B, B3GNT4, UBXN6, BRSK1, FBXW8, CDIP1, IRF2BPL, TRIB3, GTPBP3, CDK8, WIF1, DOC2A, XK, CCDC62, DDX3Y, SUGT1, HACD3, GDAP1L1, GARIN5A, HTR2C, MAPK8IP3, GLG1, PRC1, CCDC157, XPNPEP2, TRAPPC2, NDN, GFOD2, NPIPB12, PACSIN2, MBOAT7, KLHDC2, ZNF324, KCTD2, OCEL1, RMI2, EIF4ENIF1, LRP3, JPH3, MTFMT, CLTCL1, SLC35G6, GID4, KPTN, SLC17A7, RUSF1, MAP1A, PRR19, AMER1, THOC5, ZNF208, ZNF324B, H2AJ, GEMIN4, SPRY3, CCNE1
Column: elife-70779-fig8-data2.xlsx-Raw_enrichment_results-Unnamed_1111
Caption: of the adjusted p-value of each term. See also Figure 8—source data 1 and **Figure 8—source data 2**  Enrichment results of the genes in the consensus module (colored ‘turquoise’)

Genes (197): GLRA2, NOP9, TRAPPC2, CFAP61, FANCM, PARVB, SHBG, LENG9, TESC, MAZ, ZNF28, CPNE7, PRSS8, ENTREP2, SLC12A6, DMWD, NIPSNAP1, AHNAK2, HINFP, GLYR1, MARS1, SCAF1, DACH1, R3HDM4, RPP25, TIAM1, MFSD12, HS6ST2, EID2B, DHRS13, RNF215, TENM4, SLC8A2, KCNG1, PNMA8A, GPRASP2, CACNA1F, CLEC16A, C19orf73, ZBTB45, WASF3, NUP88, SETBP1, TLCD3B, AFG3L2, TOMM40, KRT8, MYG1, CSNK2A1, RINL, CD99L2, RBM11, AR, LRFN1, NBR1, GALR3, ZNRF1, GRIP1, SACK1G, SNN, FBXW9, ZNF416, CATSPERG, AKAP8, SHANK3, CALM3, PRR14L, ZNF324, KCTD1, KIRREL2, KLHDC4, BAIAP2, CDIP1, NEDD4L, BAG5, MAPK6, UNC13A, SLC25A14, VPS33A, CHM, VPS35, SLC25A23, SNRPN, NOP56, ZNF91, MN1, CLCN7, CIPC, LIPC, PPIP5K1, ABHD12B, POLR2A, NKRF, RHOT1, ZFY, KCTD13, SMIM10L2A, SLC7A1, ARMCX5, PPP1R37, INSYN1, BAHD1, WBP11, BCR, GSKIP, NUDT21, GCH1, TTLL1, PDXDC1, ANAPC7, RBM12, PHLPP2, THAP11, DNASE1L1, MAGEH1, DNAJA4, MAGED2, VPS33B, PANX2, LIN7B, TGFBR3L, ABCB9, PKIG, WIZ, VPS18, MAP2K1, NSF, NETO2, ZNF610, ZSWIM3, TTC9, PIP5K1C, C2CD5, POLR1G, CBLN2, ZNF154, UBE2L3, XBP1, NPIPA9, PITPNM2, MPPE1, ATP6V0C, SLC35E4, GLOD4, GRB2, ANKRD29, HEXIM2, GTPBP3, ASMTL, PARP2, GTSE1, UTY, CNMD, WDR7, VCPKMT, RBFA, SEPTIN5, LIPG, NXPH4, FAHD1, PLEKHA5, TMEM145, EFNA2, HRH3, ZSWIM9, SP6, IL11, ACLY, USP7, EPN3, CBX7, TDRD9, TSHZ3, PDCD7, CENPN, FLOT2, RNF34, DDRGK1, MEIS3, DNMT3B, TM9SF4, ACSL4, GPI, BCL7A, UBOX5, SLITRK1, ARMC7, TTC19, EPOP, IFT38, SHANK1, SNPH, MYPOP, KLHL13, ATP6AP2, SEMA6B, ZNF714
Column: elife-70779-fig8-data2.xlsx-Raw_enrichment_results-Unnamed_1112
Caption: of the adjusted p-value of each term. See also Figure 8—source data 1 and **Figure 8—source data 2**  Enrichment results of the genes in the consensus module (colored ‘turquoise’)

Genes (198): PNPO, ZNF671, OSBP2, R3HDM2, GNB1L, HUNK, PITPNM2, SEZ6, DHRS13, MRM3, ZNF407, ABCG4, AP1S2, DNMT3B, ADISSP, RRN3, ASMT, MAPK3, FMNL1, NRIP1, TRO, MAP3K9, CTU2, ZNF28, NOVA2, ADNP2, NKPD1, RPAIN, YPEL1, RPUSD2, PAK3, STK26, MEGF8, TTC39C, EVPL, GPC3, NEDD4L, CMAS, SENP3, GPN3, ZBTB45, MAPK8IP3, LRFN1, MEIOB, DENR, ZNF675, AFG3L2, CENPV, FASTKD5, PPP1R13B, CRYM, CEP76, PJA1, PPP1R3F, FBXO21, SLC8A2, ARK2C, SIRPA, VRK1, MCAT, UBL3, RUSF1, JAG2, ARK2N, KRT18, PCDH8, MDGA2, CKMT1B, LONP2, KDM2B, SHISAL1, EDC4, SNN, DOC2A, ORC6, SELENOV, ANKRD42, ZNF468, NF2, AP1M1, DACT3, YEATS4, MYO5B, NLGN4Y, SLITRK5, GRP, MTRFR, ZFP1, WNT3, NYNRIN, PVALEF, OGFOD1, ZWILCH, SNURF, BCAT1, DEPDC5, ANKRD27, PHF20, PTPRA, PITPNB, PDCD2L, ZDHHC22, NSMCE3, ZCCHC12, FOSB, PCDH19, MAP1LC3A, SHANK3, CMIP, ELAVL1, ASIC2, SRXN1, LPCAT4, SLC2A11, KCNK15, CDKL1, SEZ6L2, TNPO2, APC2, GRIN2A, SYNDIG1, PRMT1, SPRED3, MYPOP, GPRASP1, B3GNT4, ASMTL, IL13RA2, RORA, GPR12, SLX4, KPTN, CALCOCO1, EFNB3, CERK, UBE2S, ZNF41, RERG, ATP9A, NLRP2, ZCCHC3, DDX3Y, SYNGR1, WDHD1, GDE1, SLC16A8, DYRK1B, ARL4D, KLHL33, CLPTM1, BEX1, KISS1R, CRABP1, C19orf73, ZNF493, CRB3, PIP4K2B, KIF5A, B9D1, GABRQ, HACD3, ASPG, TIPE1, ZNF530, LRFN3, KLK7, GRIN2D, ISLR2, NAGPA, TXNDC11, KREMEN1, CACNA1G, SEPTIN6, CHAC1, JPT1, PDPK1, CLTRN, USP51, MATK, MGRN1, GID8, MZT1, SCAMP5, SPATA2L, SEC14L4, TRIM9, HAPSTR1, PPFIA3, MAP1S, ZNF821, CDH2, GDI1, SV2B, ZNF385C, BCL2L10, ZNF335, SLC9A6, PNMA8B
Column: elife-70779-fig8-data2.xlsx-Raw_enrichment_results-Unnamed_1113
Caption: of the adjusted p-value of each term. See also Figure 8—source data 1 and **Figure 8—source data 2**  Enrichment results of the genes in the consensus module (colored ‘turquoise’)

Genes (197): PSMD7, CDH13, CHRNA5, ATF7IP2, LZTS3, FBXO22, INSL3, FAHD1, MBD1, CEP76, KPTN, ZNF628, EID2B, WDR44, KRAS, MAST1, STS, CHRNA4, NALF2, KCNN1, FGF13, TRMT2B, NUDT14, RYR1, SEZ6, ZNF181, AP1B1, PRR15L, PDZD9, AP1S2, FLYWCH1, ST8SIA2, KCNJ14, LASP1, ZNF30, ADAT1, EPS15L1, NAPA, RHOXF1, ZNF48, ATL1, ZNF681, SYAP1, TTLL12, RHOF, C2CD4C, MTRFR, PRR14L, ZNF587B, ZFR2, STRC, OSBP2, CBX5, DLG2, GEMIN7, ALKBH6, XBP1, STXBP6, STRN4, TMEM63C, KLF5, CALM3, PTPRO, HDIP1, TRIB3, GOLGA8H, ASMT, JOSD1, USP25, PPFIA3, YWHAH, TINCR, CDT1, EPS8L1, ADORA2A, MIS18A, KCNMB4, TRAP1, PGRMC1, FAM216A, RNF26, DNAAF2, BLOC1S3, PSMC4, TMC2, ST8SIA5, PITPNM3, ATP2B3, TPM1, KRABD5, TCEAL1, ZNF208, RTL10, PLK5, GNB5, CDC25B, ESRP2, TUBB4A, MED26, PIP4K2C, SIPA1L1, ZNF287, ZNF845, LIG3, N4BP1, MGAT3, GRIN2A, MAPK3, GSS, GALR2, ZC3H7A, UBQLN2, CABYR, CA10, OLFM4, USP12, AKAP10, MAP3K14, PIP4P1, NUP50, FXR2, POLR2E, NUDT10, GNG2, FANCA, UTY, APMAP, EPB41L1, HPRT1, ST8SIA1, B4GALT6, CNFN, MAGEH1, G6PD, NOS1, CPT1C, BMERB1, DENR, TXNDC11, ALG1, RTN2, BCL11B, GRP, SBNO1, INHBE, CYP1A1, KCTD13, GABRB3, TIMM50, PTGR3, GIT1, ABCB9, FBXO34, THUMPD1, ELK1, TNFRSF11A, RPRML, SEH1L, IL13RA2, DUSP3, SPRYD3, DCT, RIMS4, PPP5C, TMEM179, GJD2, ALG12, EVPL, AAGAB, KATNAL1, GPRASP2, ZFP64, KDM5D, MAP2K1, MAPK1, KCNH4, FSCN2, CHD3, TIMM22, NRSN2, SLC12A5, GLYR1, ZNF468, SLC17A7, ASMTL, HAS1, TDRD9, CHP1, SYNGR3, ARL2BP, NECAB3, RAD51, TDRD12, CABP7, ZNF154, SCRT2, ADAMTS10
Column: elife-70779-fig8-data2.xlsx-Raw_enrichment_results-Unnamed_1114
Caption: of the adjusted p-value of each term. See also Figure 8—source data 1 and **Figure 8—source data 2**  Enrichment results of the genes in the consensus module (colored ‘turquoise’)

Genes (199): MMP24OS, NTHL1, ZNF689, COX11, ZNF48, SEH1L, TEKT5, C2CD5, TXNDC16, RBBP7, PGRMC1, DDRGK1, TMED8, HDHD2, SPIN2B, OPA3, MARS1, HES7, TSHZ2, UCHL3, CHRNA3, RNF157, ARHGEF25, RFPL2, UPB1, CX3CL1, NFE2L1, RNMT, BTBD6, PPM1F, NECAB2, NIN, CRHR1, DLGAP4, EXOC3L2, SHC2, PLA2G15, GTSE1, DDX55, TRIB3, GIT1, MAP1LC3A, ARMCX1, RSL1D1, ARHGDIA, MIEF1, CEP170B, USP2, TM7SF3, NLGN4X, TOMM34, RTL8B, ZNF726, CALM3, NOP56, ATF7IP2, ASXL3, PITPNM2, PYGB, NAPA, IKBKG, DZIP1, EEF2K, ADCY9, PDE1B, ZC3H7A, SIN3B, SLC35E1, NHSL2, CKMT1A, SCAF1, NEFH, RTF1, PRKCG, TCF25, MOV10L1, ZNF267, NUDT11, GCHFR, PNMA8C, KCNQ2, EFNB3, ASPG, PSMC4, GPRASP3, KREMEN2, AP5S1, SLC35F4, MEIOB, PCDH20, KCNN1, ZNF219, LMAN1L, CCDC157, KIAA0753, ZNF671, LDOC1, ZNF814, PLEKHA5, PLXDC1, TMEM266, CRK, FAM174B, ZSWIM9, BCL7A, ZNF521, LDAF1, SYT5, ZNF845, NETO2, MAP2K5, GALR1, FAM110A, SYTL2, TMEM255A, CYP46A1, SKA1, DOC2A, RASL11A, PPTC7, DYRK1B, CCDC106, RGS6, ZNF778, ARVCF, FAAP24, ATP6V0A1, FXYD7, GABRA5, CBARP, ABCB9, NCAM2, CDH7, CBLN1, CDIN1, PIN1, ABCC1, IGFBP6, ZNF30, RAD51D, MPP2, USP22, ZWILCH, ZNF529, WDR44, PIK3R2, NAGPA, NKRF, KLHDC2, NPTXR, OTUD7A, NOVA1, VSTM2B, DEPDC5, PABIR2, PHLDB3, BLOC1S3, CYTH2, PNCK, CDH22, CA12, ZNF630, SBNO1, RAB9B, SLC6A4, ATCAY, FKRP, CCDC144A, RNF152, PTPRR, AP2A1, SAFB, HNRNPL, ZNRF1, USP51, VAT1L, SLC17A7, TMSB4Y, REXO1, MCOLN1, MYO5A, RASL10A, ZNF546, ZNF615, METTL22, KPNB1, KCNAB3, SHROOM2, UBE2L5, MPPED1, DRG1, KSR2, GALR2, DACT3, ASMT, MED26, FARSA, TCP10L, SRXN1
Column: elife-70779-fig8-data2.xlsx-Raw_enrichment_results-Unnamed_1115
Caption: of the adjusted p-value of each term. See also Figure 8—source data 1 and **Figure 8—source data 2**  Enrichment results of the genes in the consensus module (colored ‘turquoise’)

Genes (196): LRRC37A, HERC1, UBE2Z, DNAAF9, MSL3, PITPNM2, KLHL1, C19orf12, CRYM, RNMT, TLCD3B, AP1B1, ALOX12B, MYG1, TCEAL1, POLR3E, UPK1A, CERK, OCEL1, CPLX3, AHNAK2, ZSWIM9, KLF16, NLE1, MPP1, SKOR1, PRMT1, TEKT5, TMEM143, TMEM38A, FAM156A, GSPT1, SLC66A2, REPS2, ZSCAN1, CFAP119, STS, EFNA2, SAMD15, CHD3, TP53TG3D, ARMH4, SEPTIN6, RHOV, SRXN1, CCDC188, PKD1, BCAT1, TMEM179, RASGRF1, PRPSAP1, PPP2R1A, LOC122526780, DCAF4, DOK6, SCAF1, QPCTL, GPATCH1, HCN2, ZNF546, ARPP19, AFF2, THY1, APP, RNF157, FTSJ1, TOX3, ZNF382, PRKCG, NMRK2, SCG5, HLF, THOC5, SULT4A1, PDZD4, MED26, EML1, SCRT2, PGRMC1, CTIF, PLD6, RFC5, ZNF689, EPN1, PANX2, LRRC28, CPNE7, CCDC92, ME3, RSPO4, ALG1, ITFG1, NOMO3, CACNA1I, ARSF, HS6ST3, TVP23A, APBA2, ZCCHC18, PPP6R1, CORO7, VSTM2B, COCH, TIMM50, FXYD7, EEF1A2, NOL4, FAABTP, CORO6, PEAK1, RNF41, B3GNT4, FKRP, MARK4, VAMP2, ARMCX2, ZNF473, ZNF575, ZNF780B, MED21, PKMYT1, AAGAB, KIF5A, CYP24A1, GRIA3, RAB3A, WFDC2, SBNO1, MAFG, SEC14L6, LMO7, ZNF519, HSPH1, DDX55, CRIP2, STRN4, ZNF280B, MMP24, PRMT7, SHFL, MCTS2, SPIN3, RHOT1, LSM12, PANK2, CITED1, SYNGR1, STEEP1, GRK3, ABHD12B, MC1R, NOS2, CMAS, EIF4ENIF1, MBD2, MBTPS1, DYM, SRC, RTL8C, CUX2, NHS, SULF2, CIAPIN1, TNFRSF11A, CACNB1, PTPRA, CLEC4G, NPAS1, ITPKA, PPP1R12C, PIK3R2, SPHK2, SYN3, CDYL2, FLT3, GGT7, ZFP1, SUPT16H, TAF4B, TMEM186, GPR137C, HSD11B1L, RSL1D1, PNMA8A, COASY, YWHAH, SYNGR3, CALR, MEIS2, FAAH2, SLC43A2, SP6, WDR76, MAP3K10, VCPKMT, SYNJ1
Column: elife-70779-fig8-data2.xlsx-Raw_enrichment_results-Unnamed_1116
Caption: of the adjusted p-value of each term. See also Figure 8—source data 1 and **Figure 8—source data 2**  Enrichment results of the genes in the consensus module (colored ‘turquoise’)

Genes (196): RFPL2, ZFYVE1, TMEM38A, RNF24, DBP, POLR2C, RPGRIP1L, CPT1C, HSDL1, ANKRD34C, ACOT8, FOSB, ATRN, FLCN, TMEM74B, RAB3A, GSS, ST8SIA1, STAC2, TMEM185A, ZNF610, RILP, STS, CCDC92, ZNF567, LZTS3, AP2A1, LRP3, CDKL1, DYM, ZNF329, CENPN, KRAS, ADSL, CYGB, CEP170B, JAG2, BRAP, DENND6B, SEZ6L, ANKRD52, REM2, VPS18, UPF3B, AMER1, SSBP4, SCRT2, C19orf12, MED31, ARHGAP35, WDR7, MAP3K10, SYT5, RTN4R, BRCC3, CLDN6, PNPO, BRSK1, TRIM69, PDZD9, RAB26, KCNAB3, VPS35, VPS33A, OSBP2, IFNAR1, ZBTB7A, CORO2B, KCNB1, TBC1D25, DDX55, L1CAM, NLK, PNMA8B, CALCOCO1, PISD, RAI2, FAM110A, LTK, RHBDL3, ZNF667, MYCBP2, DMWD, STRN3, LINGO1, FMN1, KCTD1, SLC16A2, SLC6A4, LIPG, B4GALNT1, SHISA9, CCT8, STEEP1, TRAPPC2, PHKB, NIPSNAP1, BMAL2, C15orf61, ALOXE3, TPX2, FBXL19, RSPH14, RNF128, SPRED1, DEGS2, STMN3, MYZAP, MIEF1, NEFH, TRHDE, ZNF519, SCML2, LYSMD4, GRM5, GSPT1, CLCN4, MTUS2, METTL22, B3GLCT, MTRFR, LONP1, POLR1G, PNPLA3, ENTREP2, PROSER3, AP2B1, RTTN, TEDC1, OXGR1, MAPK3, TBC1D22A, SYNGR4, DYRK1B, G6PC3, TMEM143, DOK5, SEPTIN6, TTC9B, GRIK4, CLEC16A, SMIM10L2B, CDR2, BLCAP, TOM1, TUBB3, ESCO1, CSNK1G1, XRCC1, CSNK1G2, GNPNAT1, MYADML2, INO80C, XIAP, NOG, RETREG3, PFAS, ADAT1, PMM2, REXO1, NTHL1, DACH1, SMPD3, PRR36, RBFA, DNAJA3, RAD23A, WSB2, ULK3, TVP23A, CACNG8, DACT1, OCEL1, ZCCHC2, AHSA1, CFAP119, POLRMT, ABHD8, PHOSPHO1, GNG2, GPR173, MEIS3, ZXDB, TRIM9, SPATA2L, ZGLP1, CCNE1, PRPSAP1, EEF2, FKRP, EPB41L1, BEX5, PIP4K2C, LRRC37A2, KCNC3, ZNF780B
Column: elife-70779-fig8-data2.xlsx-Raw_enrichment_results-Unnamed_1117
Caption: of the adjusted p-value of each term. See also Figure 8—source data 1 and **Figure 8—source data 2**  Enrichment results of the genes in the consensus module (colored ‘turquoise’)

Genes (196): ZFP28, MYO5B, DLGAP4, KATNB1, ADAD2, NAALAD2, IL11, ZNF223, CACNA1I, UBE2O, ELL, GPRASP1, HAPSTR1, CDIP1, ARHGEF25, HS3ST2, TMEM97, RASD2, NSMCE3, MAP2K5, ERVK3-1, VAMP2, HDAC5, FAM110A, MN1, MOCOS, ALOX12B, ATF5, NNAT, ZNF544, MZT1, KLHL42, TM9SF4, RBM23, CLEC16A, NOTUM, CDH2, ADRA1D, NACC1, FAM219B, GARIN5A, SAMM50, ZNF829, PIF1, ATL1, PDE4C, SBF1, DDA1, NF2, SBNO1, PMEPA1, CCNE1, TAOK3, RMI2, NPHS1, TMEM186, RTN2, LONP2, ZNF628, FTO, TSLIG3B, SNAPC2, SCARB1, STX1B, MBNL2, THOC5, NPIPA9, C2CD5, CDH7, NEDD4L, PLD3, CS, C17orf75, DENR, MXRA7, PTGIS, FKBP1A, FRY, MMP24OS, ORC6, SYN3, NIPA2, DEPDC5, MBOAT7, CHAC1, ASB12, GNAZ, CALM3, LIPG, SCEL, MYPOP, FDX2, NUDT14, C17orf100, PRPS1, GPI, CCDC92, DCAF12L2, CBX5, MRTFA, GRIN2D, AP1S2, RHOXF1, SEPTIN6, AHNAK2, RANGRF, TMLHE, DEF8, TSPYL2, CASKIN1, NFE2L1, ARL17A, ZNF213, PGAP3, ZNF780A, AP3D1, ZNF28, SHISA9, KPTN, SCARF2, DAAM1, ALKBH1, EEF2K, UPF3B, CA11, SORD, ARHGEF9, PGBD4, PSPN, DNASE1L1, CERS3, SLC35D4, BMP4, FGF22, KLF16, RSPO4, RASL10B, WDR13, PSMC4, NXPH3, PKD1, KIRREL2, C2CD4C, HCCS, SLC7A1, TAFA5, CD99L2, AGAP2, TXNDC16, SIN3B, ZFP90, CDYL2, SYNGR4, AP2A1, RIOX1, TSHZ3, HECTD4, ZSWIM3, WARS1, DGKE, MIS18A, ZNF48, CDKL5, NPAS1, SCML2, IDH3A, AP4S1, TMED3, SMIM10L2A, RAB9B, FRMPD4, EIF4ENIF1, RTN4RL1, FOSB, TBCEL, ADISSP, BABAM1, DNAJC5, RLIM, SLC5A3, ATXN7L3B, FANCA, TM7SF3, TTC9B, CBLN2, MRTFB, CMIP, ALDH1A2, DDRGK1, GID4, ESCO1, TUBG1, RPAP1, ZBTB7A, ANKRD24, NF1
Column: elife-70779-fig8-data2.xlsx-Raw_enrichment_results-Unnamed_1118
Caption: of the adjusted p-value of each term. See also Figure 8—source data 1 and **Figure 8—source data 2**  Enrichment results of the genes in the consensus module (colored ‘turquoise’)

Genes (190): N4BP1, LRRC4B, NETO1, RAP2A, OBI1, USP10, HROB, TMX3, SUDS3, CHORDC1, UPF3B, VSTM2L, FGF13, GTPBP3, ZNF235, MAP3K10, SKOR1, GABRQ, KIRREL2, DACT3, MSL3, DUOX2, LRFN3, MINAR1, RNF113A, ZSCAN22, GDI1, GRIN2D, LIPC, IER2, TMEM74B, SCARB1, RAB22A, OPA3, OCEL1, CDKN2D, FUT1, LENG9, SLC25A41, YWHAH, MNT, PFAS, KCNC2, CABP7, JAG2, ZCCHC18, JSRP1, SLC25A17, PARN, PITPNB, CES5A, WDR25, TCP10L, AMER1, MLST8, NIPSNAP1, RPH3A, ACOT4, MED21, ZNF546, RPP25, ZNF512B, ASB7, SIRPA, CHP1, MTFMT, PSMD3, CDH13, RASGRP1, UBL3, UBE2Z, AKAP1, CYTH2, ANKRD27, SMARCA1, RAC3, MMP24, UBE2S, DDX55, USB1, TMEM255A, CYGB, LARGE1, SYAP1, ZNF335, ZNF585A, MIP, SPTBN4, CSNK1G2, SPRY3, RMC1, TECTA, SPOP, PDE1B, ZNF689, NOVA2, MRTFB, ZNF468, TUBGCP5, NDRG3, GLCE, PJA1, C20orf203, SLC12A6, REX1BD, ANKRD24, PRMT5, VMA12, GRP, KLHL22, NAPA, DDA1, MARCHF9, JKAMP, KL, FOXRED2, SLC35A2, MAPK8IP2, GOLGA8H, BBC3, ASGR1, MGRN1, RAB26, DNAAF9, ATF5, NEXMIF, PSMD11, HCN2, SRP54, GPRASP2, PMM2, RSPO4, ALKBH5, CDC25B, TUBG2, ZNF473, PRPS2, NSF, PTHLH, BCAT1, ALOXE3, NIN, GRIN2A, LRRC37B, BCR, SNN, GPR137C, MBD1, FGD1, SLC35D4, RS1, BTBD6, SPIRE2, CTXN1, HDIP1, RMI2, B4GALT5, KLF5, PALM, MYO5B, FHOD3, ZNF106, ADSL, SSBP4, CDKN3, POLR3E, ABCB9, CCDC106, SLC9A6, NDEL1, DBNDD1, PGBDF, ZNF668, USP31, DNAJA4, KCNE2, NRXN3, ZNF470, JMJD6, SHD, CDH3, B4GALT6, RTL6, PRNP, CDKL5, TSC22D3, PDCD2L, BRI3BP, ALG12, OR1F1
Column: elife-70779-fig8-data2.xlsx-Raw_enrichment_results-Unnamed_1119
Caption: of the adjusted p-value of each term. See also Figure 8—source data 1 and **Figure 8—source data 2**  Enrichment results of the genes in the consensus module (colored ‘turquoise’)

Genes (192): FGF13, NDEL1, TMC2, KRAS, MBOAT7, TMEM74B, NECAB2, RPRML, ASB12, SHANK3, PDHA1, UNC13A, GCH1, C1GALT1C1, KATNAL1, SCAMP5, LPCAT4, GNPNAT1, MFSD11, SLC12A5, CDK5R1, TTC9B, NETO2, SC5D, NDFIP2, HES7, SLC8A2, TM2D3, KIAA0513, GNAS, SYNE4, TDRD12, MOV10L1, RBBP7, BRI3BP, ELAVL1, PDCD7, ELL, UQCC1, DMWD, SRC, B4GALNT1, NUP50, MAGEC3, DLG4, RFPL2, RASD2, CASKIN1, BABAM1, ZNF628, CDR2, BCAS4, ZNF473, NBEA, MAGEL2, IPO5, GLYR1, NOMO1, PWWP3B, AP5S1, SRRM4, RNF113A, FAM117A, MCHR1, STRN4, PARN, NALF2, YBX2, GAREM1, OTUD7A, GPRASP3, TCF25, USP51, SMIM17, ZNF233, XBP1, MBD2, MYH10, PLPPR3, MEIS3, CDH24, RTF1, MXRA7, RHOT1, PNMA3, PAFAH1B1, MBD1, DTX1, TMEM59L, SIM2, SYN3, CACNA1A, PTGR3, PPP5C, KIF23, ST13, OTUD5, PNMA1, DOC2B, LRRC57, SEL1L, LTBP4, ZNF181, RNF152, VSTM5, ARNT2, ZNF541, BTBD2, PRSS8, CARM1, PI4KA, FRMPD4, LMTK3, ZNF584, ATF7IP2, ZNF569, TULP2, ATRN, SNN, CRIP2, RORA, INSM2, USP7, TTI1, PHOSPHO1, NF2, RTN1, CCDC157, MIEF2, ZFY, PGP, CBLN1, TXNDC11, CCDC92, LINGO3, GNAO1, POLRMT, MMP15, BMAL2, PGK1, CELF4, DOK6, SLC23A2, OSBPL8, CCR10, SCARB1, RS1, CABIN1, RMC1, SYT3, UCHL3, PITPNM2, CYTH2, CRABP1, EARS2, PRSS36, CABYR, CCL3, CCDC91, MSL1, ASB16, PPP1R1A, NECAB3, ABHD12B, CYP27B1, SPRYD4, THUMPD1, SAMD10, SHF, EPN1, SLC25A23, BEGAIN, OCRL, SHD, FSD1, NLRP2, ZNF263, UBL4A, FSIP1, SNPH, DUS1L, HAS3, AACS, CFAP119, SYNJ1, AP1S2, KCNC3, ZNF780B, PPM1E, KCTD17, ACSL4, NUDT14
Column: elife-70779-fig8-data2.xlsx-Raw_enrichment_results-Unnamed_1120
Caption: of the adjusted p-value of each term. See also Figure 8—source data 1 and **Figure 8—source data 2**  Enrichment results of the genes in the consensus module (colored ‘turquoise’)

Genes (195): G6PD, DDA1, ZSWIM9, CNTNAP1, TMTC1, RHBDL3, CEMIP, SORL1, LMO7, RCVRN, TTC39C, ZBTB45, FBXL19, FOXRED2, ZC4H2, RAB27B, KCND1, FBXO22, XPNPEP2, AFG2B, GJD2, RBM12, FKRP, CDH22, CCDC106, UBE2L5, CRIP2, ADNP, DIRAS1, SACK1D, PNMA8A, TMPRSS6, CDKN3, AFF2, CLEC16A, TEDC1, AGAP2, KLK7, JMJD6, BRI3BP, GGNBP2, SNAP29, CILP, HAUS2, GPR176, SIRPA, DENND6B, MBTPS1, RNPS1, MGAT5B, RPH3AL, FSD1, MLST8, KREMEN1, XIAP, IFNAR1, CIT, CABP7, PRSS36, NEURL4, YIPF2, L3MBTL2, GALR1, KLHL42, CHTF8, AACS, FLRT2, RAP1GAP2, HEATR3, ZNF410, PPP1R3E, RDH13, GSE1, NUMBL, CHRNA7, LSM14B, ITPKA, SYT1, ITFG1, CLIP3, PANX1, RNF215, SPHK2, VAMP2, SYT4, KPNB1, KCNC3, FAAP24, RTTN, TLN2, FASN, LHB, ZNF285, LENG9, PAK3, MYPOP, TMUB2, AP3D1, PDHA1, FGF22, NAGPA, ADISSP, SH3KBP1, TBC1D8B, PYDC1, MC1R, TVP23B, ITGA3, BMP4, SKA1, DBP, TIGD7, NOL4, PANK2, RALGAPA1, CHRNA5, GLS2, NXPH3, PALM3, WDHD1, ZSCAN5B, SPIN3, ZNF711, ALKBH6, TXNDC11, ADORA2A, GLCE, RBBP7, BLCAP, ESYT1, CDS2, LRRC49, KPTN, CCNP, TRIM37, MAP1S, ZNF835, SIRAL2, NHS, TCEA2, FKBP1A, UBFD1, ASMTL, STK24, REXO5, MTRFR, MCF2, YBX2, SYN3, NPIPA2, ARHGDIG, TMEM59L, DDX54, SLITRK1, ZNF780A, LARGE1, NAPA, ZNF132, TUBB4A, ADAMTS10, SLC38A8, TM7SF3, ZNF30, TMEM132E, ZC3H7A, TRIM9, UNC119, MAB21L1, HS3ST2, MPND, DLK1, AMFR, HAPSTR1, TMEM132C, CRTC1, PTPRA, SIX4, CFAP20, SLC25A17, METTL1, GARIN5A, ZNF570, PNMA6A, GGT7, R3HDM4, DYRK1A, PDXDC1, TNFRSF11A, GRIA3, NDN, PRPS2, CDC6, BEX1, RTL5, ZNF521
Column: elife-70779-fig8-data2.xlsx-Raw_enrichment_results-Unnamed_1121
Caption: of the adjusted p-value of each term. See also Figure 8—source data 1 and **Figure 8—source data 2**  Enrichment results of the genes in the consensus module (colored ‘turquoise’)

Paper: PMC9005191 (part 99 of 167)
